Source: Rummagene, which extracts columns of genes from supplementary tables. Genes are given as human symbols even where the study used another organism, and not in the table's order.

Genes (5): C6, C5, C2, C3, C4A
Column: ADVS-13-e11260.nxml-Table_1-

Paper: PMC12884724
